Paper: PMC13547736
Gene lists read by software from the paper's tables and supplementary files (Rummagene). Names were converted to human gene symbols, whatever the organism studied; row order is not kept.

Column: v1.xml-TABLE_2-Antibody
Genes (6): GAPDH, GPX4, CYBB, VEGFA, RIPK3, RIPK1
